Paper: PMC10028295 (part 2 of 2)
Source: Rummagene, which extracts columns of genes from supplementary tables. Genes are given as human symbols even where the study used another organism, and not in the table's order.

Column: Table_2.xlsx-ILC3_c2-KEGG_CYTOKINE_CYTOKINE_RECEPTOR_INTERACTION
Caption: ILC1_c2 subset also specifically expressed genes encoding JUND and FOSB ( Figure 3B ; **Supplementary Table 2**)  Click here for additional data file
Genes (5): CSF1, CXCL2, CXCR4, IFNGR1, IL17RB

Column: Table_2.xlsx-ILC3_c3-gene
Caption: ILC1_c2 subset also specifically expressed genes encoding JUND and FOSB ( Figure 3B ; **Supplementary Table 2**)  Click here for additional data file
Genes (316): AAK1, ABCA1, ABRACL, ACTB, ACTR2, ADAM10, ADAM28, ADI1, AFF3, AKT1S1, ALDOC, ANAPC16, ANKRD10, ANP32E, APOBEC3C, ARHGDIB, ARHGEF12, ARL6IP5, ARLN, ARPC2, ARPC4, ARPC5, ATP6AP2, ATP6V0E1, ATP6V1G1, B2M, BCAS1, BCL6, BIRC3, BIVM, BROX, BST2, C11orf58, C5orf15, C6orf62, CAPG, CAPNS1, CAT, CCDC88A, CD164, CD2, CD300LF, CD52, CD74, CD81, CD96, CELF2, CERK, CFL1, CHD7, CHD9, CIRBP, CKLF, CLIC1, CMTM6, COX6C, COX8A, COXFA4, CPNE7, CRACDL, CSNK2A2, CTDNEP1, CTSA, CTSH, CXXC5, DAD1, DARS1, DAZAP2, DCAF11, DEK, DGKA, DHRS3, DUSP1, DYNLRB1, ECH1, EGR1, EIF5B, ELAPOR1, ELK3, ELOB, ELOVL6, ENO1, ENPP1, ENTPD1, FCER1G, FURIN, FXYD5, FYTTD1, GBP4, GBP5, GIMAP6, GMFG, GOLGA8A, GOLGA8B, GPR82, GRAMD1A, GSN, GYG1, HDAC9, HELZ, HLA-E, HMGN1, HMGN3, HNRNPA1, HNRNPH1, HNRNPK, HOXA5, ID2, IFI44, IFITM2, IL1R1, IL23R, IL2RG, IL4I1, IL7R, IRAK3, ISCU, ITGB7, ITM2B, ITM2C, JUND, KLRB1, KRT81, KRT86, LAIR1, LARP7, LAT2, LCP2, LIMD2, LPIN1, LPXN, LRPAP1, LSP1, LST1, LTA, LTA4H, LTB, LY9, MACROH2A1, MAN1A1, MAT2B, MDFIC, MGAT4A, MPG, MPV17L, MT-ATP6, MT-ATP8, MT-CO2, MT-CO3, MT-CYB, MT-ND1, MT-ND3, MT-ND4, MT-ND4L, MT-ND5, MYL6, NCF4, NCOA7, NCOR2, NCR2, NDUFA12, NDUFB2, NELL2, NEO1, NHERF1, NRP1, NSMCE1, NT5E, NUP62, OCIAD2, ORAI2, OTUD5, P2RX4, PBXIP1, PCDH9, PCNP, PEBP1, PECAM1, PFDN5, PFN1, PHACTR2, PHPT1, PIGM, PIK3IP1, PIM2, PLPP1, PLSCR1, PNISR, POLR2G, POLR2L, PPIA, PPP1CA, PPP1R15A, PPP3CA, PPT1, PRDX5, PREX1, PRKAR1A, PRKCA, PRMT2, PRPF6, PRR5, PSAP, PSMB1, PSMB9, PSME1, PSME2, PTGDR, PTPN7, RAB37, RAC2, RBM26, RBM3, RBPJ, REEP3, RHOC, RORC, RPA1, RPL10A, RPL13, RPL15, RPL23, RPL23A, RPL27, RPL27A, RPL31, RPL37, RPL37A, RPL38, RPL7, RPLP1, RPLP2, RPS10, RPS11, RPS16, RPS20, RPS29, RPS6, RPS6KA3, RPS9, RTKN2, S100A11, SCML4, SCYL3, SEC62, SEM1, SET, SH2D1B, SIGLEC7, SKAP2, SKIL, SLA, SLAMF6, SLC25A39, SLC43A2, SLC4A10, SLTM, SMIM3, SON, SPINK2, SPOCK2, SPOP, SRI, SRP14, SRSF3, SRSF5, SRSF6, STAP1, STARD3NL, STAT1, TAPBP, TBC1D31, TBCB, TCF4, TCF7, TGM2, TIMP1, TLE1, TMBIM6, TMED2, TMED8, TMEM123, TMEM156, TMEM243, TMEM245, TMIGD2, TMSB4X, TNFRSF18, TNFRSF25, TNFRSF4, TNFSF13B, TNFSF4, TOR1A, TOX, TP53I13, TRA2A, TRAPPC1, TRIM56, TSPYL1, TXK, TYROBP, UBE2V2, UBL5, UGCG, UQCR10, UQCRQ, VAMP8, VTA1, VWA5A, YIPF4, YPEL3, ZBTB44, ZFP36L1, ZNF292, ZNF302, ZNF652

Column: Table_2.xlsx-ILC3_c3-KEGG_CYTOKINE_CYTOKINE_RECEPTOR_INTERACTION
Caption: ILC1_c2 subset also specifically expressed genes encoding JUND and FOSB ( Figure 3B ; **Supplementary Table 2**)  Click here for additional data file
Genes (11): IL1R1, IL23R, IL2RG, IL7R, LTA, LTB, TNFRSF18, TNFRSF25, TNFRSF4, TNFSF13B, TNFSF4

Column: Table_2.xlsx-ILC3_c4-gene
Caption: ILC1_c2 subset also specifically expressed genes encoding JUND and FOSB ( Figure 3B ; **Supplementary Table 2**)  Click here for additional data file
Genes (454): AAK1, ABCA2, ABHD2, ABLIM1, ABR, ACAP1, ACTB, ACTN4, ACTR2, ACVR2A, ADAMTS10, ADCY7, ADD3, ADK, AKAP10, ALDH3A2, AMIGO2, ANAPC16, ANAPC5, ANKRD13D, APOBEC3C, APOBEC3G, ARAP1, ARAP2, ARHGAP15, ARHGAP25, ARHGAP4, ARHGDIB, ARHGEF1, ARID1A, ARK2C, ARL4C, ARPC4, ARPC5, ARRB2, ASB8, ATF6B, ATM, ATP10A, BAZ2A, BAZ2B, BIN2, BPTF, BRD10, BTN3A1, BTN3A2, C11orf21, C16orf54, C1GALT1, C1orf162, C1orf56, C2orf68, CAB39, CALM1, CAP1, CAPN12, CAPNS1, CARD11, CARD8, CASK, CASP2, CASP4, CASP8, CBX4, CCDC69, CCDC88B, CCND3, CCNI, CD226, CD300A, CD38, CD47, CD53, CD63, CD7, CD81, CDC25B, CDK13, CELF2, CFL1, CFLAR, CHD9, CHST12, CIRBP, CLASP1, CLK2, CLNK, CMC1, CMIP, CNR2, CNTRL, COL24A1, COL9A2, CORO1A, CRBN, CREBRF, CRTAM, CRYZL1, CSNK2A1, CST3, CTBP1, CTC1, CTCF, CTSW, CUX1, DAZAP2, DBNL, DDX17, DENND4B, DENND5A, DENND6A, DGKZ, DIP2A, DNM2, DNMT3A, DOCK7, DPP9, DYRK2, EEF2, EFHC2, EIF4B, EMB, EOMES, EPB41, EPHA4, EPS15, ERGIC3, ESCO2, ETS1, EVL, FAM111A, FBL, FBRSL1, FCER1G, FERMT3, FGD3, FGR, FLI1, FLNB, FLOT1, FOXC1, FOXN3, FOXP1, FXYD5, FYB1, GALNT6, GATAD1, GBA2, GFOD1, GIGYF1, GIMAP1, GIMAP2, GIMAP4, GIMAP6, GIMAP7, GIMAP8, GLCCI1, GLG1, GLIPR2, GMFG, GNLY, GPR155, GPR183, GRAMD4, GRK6, GSE1, HCST, HDAC7, HDGF, HLA-E, HLA-F, HNRNPA1, HNRNPD, HOPX, HPS1, HSH2D, ID2, IFITM2, IFITM3, IGFBP4, IKZF1, IL16, IL18, IL2RA, IL2RB, INPP4B, INPP5D, IQGAP2, IREB2, IRF2BPL, ITGA5, ITGAL, ITGAM, ITGAX, ITGB2, ITM2C, JAK3, KANSL1, KIAA0319L, KLF13, KLF2, KLRC1, KLRD1, KLRF1, KMT5B, KPNB1, KRI1, LAIR1, LARP1, LDLRAP1, LENG8, LIMD2, LSM4, LTA4H, LUC7L3, MACF1, MAP3K1, MAP3K12, MARK2, MAVS, MCTP2, MDFIC, MED13L, MED15, MFNG, MKRN1, MLEC, MLLT6, MLXIP, MMP25, MOB3A, MSN, MT-ATP6, MT-ATP8, MT-CO3, MT-CYB, MT-ND1, MT-ND2, MT-ND3, MT-ND4, MT-ND5, MTF2, MYO1F, MYO9B, N4BP2L2, NBEAL2, NCALD, NCAM1, NCK2, NCKAP1L, NCR1, NEB, NFATC2IP, NHERF1, NLRC3, NLRP1, NOL4L, NOTCH1, NUCB2, NUCKS1, NUDT3, NUP210, OGT, ORAI2, PABPC1, PCNX1, PCSK7, PECAM1, PFN1, PIK3CD, PIP4K2A, PLA2G6, PLAC8, PLCL2, PLD3, PLEC, PNISR, PNPLA2, POLR2J3, PPIA, PPP1R12A, PPP1R18, PPP1R9B, PRAM1, PREX1, PRF1, PRKCB, PRMT2, PTEN, PTK2B, PTP4A2, PTP4A3, PTPN6, PTPN7, PXN, RAB29, RAB37, RAC2, RACK1, RASA3, RASAL3, RASGRP2, RASSF1, RASSF8, RBM26, RBM5, RCSD1, RER1, RFLNB, RGL2, RIN3, RIPOR2, RNF220, RNF44, RPL10A, RPL13A, RPL15, RPL23, RPL23A, RPL27, RPL27A, RPL3, RPL31, RPL35, RPL37, RPL37A, RPL38, RPL4, RPL7, RPLP2, RPS10, RPS11, RPS16, RPS19, RPS2, RPS20, RPS29, RPS6, RPS6KA3, RPS9, RUNX2, RUNX3, S100PBP, S1PR1, SAMD3, SAMD4B, SAMHD1, SATB1, SCAF11, SELL, SELPLG, SEMA4D, SET, SH2D1B, SH2D3C, SH3BGRL3, SHKBP1, SIGIRR, SIPA1, SKAP2, SLC35E1, SLC44A2, SLC7A6, SLFN13, SLFN5, SMAD2, SMAP2, SNRNP70, SNTB2, SORL1, SOX4, SP100, SP110, SPECC1, SPG11, SPINK2, SPN, SPTBN1, SPTSSB, SRGAP3, SRRM2, SSBP2, STAG2, STAT6, STING1, STK38, STT3B, STX16, SUN2, SYK, SYNRG, TAF10, TAPBP, TBC1D10C, TBC1D2B, TC2N, TCF7, TCIRG1, TES, THEM4, TLN1, TMC6, TMC8, TMEM123, TMEM63A, TMSB10, TMSB4X, TNK2, TNRC6B, TNRC6C, TOP2B, TPST2, TPT1, TRABD, TRAF3IP3, TRAF5, TRIM28, TRIM33, TRIM44, TRIM56, TSC2, TSPAN14, TSPAN32, TTC3, TTN, TUG1, TXK, TXNIP, TYROBP, UBA52, UBASH3B, UNC93B1, UTRN, VAMP2, VEZF1, WAC, WASF2, WBP2, YIPF4, YPEL1, YPEL3, YWHAB, ZBTB7A, ZFHX3, ZKSCAN1, ZMIZ1, ZMYND8, ZNF207, ZNF276, ZNF302, ZNF44, ZNF638, ZNF791, ZYX

Column: Table_2.xlsx-ILC3_c5-gene
Caption: ILC1_c2 subset also specifically expressed genes encoding JUND and FOSB ( Figure 3B ; **Supplementary Table 2**)  Click here for additional data file
Genes (98): ANKRD10, ANXA1, ARHGDIB, ARL5B, ARRDC2, B2M, B3GNT7, BCL2A1, BHLHE40, BIRC3, BRD8, BTG2, C6orf62, CALM2, CAPZA1, CCND2, CCR7, CD44, CD55, CD69, CD83, CDKN1A, CLIC1, CNBP, CREM, CSF2, CTNNB1, CXCR4, CYSLTR1, DDB2, DDX3X, DDX5, DUSP1, DUSP2, EGR2, EMP1, FES, FOSL2, GABPB1, GNL3, HAPLN3, HLA-DRA, HNRNPH1, HSH2D, ICAM1, ICOS, IL2RA, IL4R, ITM2C, JAG1, KMT2E, LDHA, LIF, MAGED2, MAP3K8, MORF4L2, MPZL3, MYO7A, NFE2L2, NFKBIA, NFKBID, NR4A1, NR4A2, NXF1, PAN3, PDE8A, PIM3, PIP4K2A, PLEC, PON2, PPP1CB, PPP1R16B, PRMT9, PRPF6, PTP4A1, RASGEF1B, RBBP8, RBM6, RGS16, RSRP1, SAMSN1, SDCBP, SELL, SENP5, SERPINB9, SGK1, SIPA1L1, SKIL, SRRM2, SRSF6, SSBP2, SUN1, TAGLN2, TNFAIP3, TNFSF4, TOB1, TSPAN2, ZNF160

Column: Table_2.xlsx-ILC3_c5-KEGG_CYTOKINE_CYTOKINE_RECEPTOR_INTERACTION
Caption: ILC1_c2 subset also specifically expressed genes encoding JUND and FOSB ( Figure 3B ; **Supplementary Table 2**)  Click here for additional data file
Genes (7): CCR7, CSF2, CXCR4, IL2RA, IL4R, LIF, TNFSF4

Column: Table_2.xlsx-NK_c1-gene
Caption: ILC1_c2 subset also specifically expressed genes encoding JUND and FOSB ( Figure 3B ; **Supplementary Table 2**)  Click here for additional data file
Genes (402): ABCA2, ABCB1, ABHD17A, ABHD2, ACAP1, ACTB, ACTG1, ACTN4, ACTR2, ADAM8, ADGRE5, ADGRG3, ADK, AGTRAP, ALOX5AP, AOAH, AP3S1, APBA2, APMAP, APOBEC3C, APOBEC3G, ARAP2, ARF6, ARHGAP26, ARHGAP9, ARHGEF1, ARID5A, ARPC4, ARPC5L, AUTS2, BIN1, BTG1, BTN3A1, BTN3A2, C1orf56, CALM1, CALM3, CALR, CAP1, CAPN12, CBLB, CBX4, CCDC69, CCL3, CCL4, CCL4L2, CCL5, CCR1, CD160, CD2, CD244, CD247, CD300A, CD37, CD38, CD3E, CD48, CD63, CD7, CD81, CDHR1, CEBPD, CFL1, CFLAR, CHCHD2, CHST12, CLASP1, CLDND1, CLEC2B, CLIC3, CMC1, CMIP, CNN2, CORO1A, COTL1, COX4I1, COX7C, CRAMP1, CRTAM, CST7, CTBP1, CTBP2, CTDNEP1, CTSD, CTSW, CXCR3, CYBA, CYRIA, CYRIB, DENND2D, DENND4B, DGKD, DGKZ, DHRS3, DOK2, DPEP2, DPP9, DUSP2, ECI2, EEF1A1, EEF1B2, EEF1D, EIF3G, EIF4B, EMB, EOMES, ERAP2, ETS1, EVL, FAM3C, FAM53C, FASLG, FAU, FBL, FCER1G, FCMR, FCRL6, FGR, FYB1, FYN, GAPDH, GBP2, GFOD1, GIMAP1, GIMAP7, GLCCI1, GLIPR1, GNLY, GNPTAB, GSTP1, GZMA, GZMB, GZMH, GZMK, GZMM, H2AJ, H3-3A, HAVCR2, HCST, HEG1, HLA-A, HLA-B, HLA-C, HLA-E, HLA-F, HMGB1, HNRNPA1, HNRNPD, HOPX, HSH2D, ICAM3, IER2, IFI16, IFITM1, IFITM2, IFITM3, IFNG, IKZF3, IL12RB2, IL2RB, IL2RG, INPP5D, IPCEF1, IRF8, ISG20, ITGA1, ITGAE, ITGAL, ITGAX, ITGB2, ITM2A, JUND, KIR2DL4, KLHDC4, KLRC1, KLRC2, KLRC4, KLRD1, KLRF1, LBH, LCP1, LCP2, LDB2, LIMS1, LITAF, LPCAT1, LPIN1, LSP1, LY6E, LYST, MAPK1, MATK, MCTP2, METRNL, MPHOSPH9, MRPL10, MSN, MT-ATP6, MT-ATP8, MT-CO2, MT-CO3, MT-ND1, MT-ND2, MT-ND3, MT-ND4, MT-ND5, MYBL1, MYL12A, NCAM1, NCR1, NFATC2IP, NKG7, NMUR1, NOTCH1, NUCB2, NUCKS1, OAZ1, PABPC1, PARP8, PCBP1, PCBP2, PCSK7, PDCD4, PFN1, PGPEP1, PIK3AP1, PIK3R1, PIP4K2A, PITPNC1, PLCG2, PLEK, PLEKHD1, PMAIP1, POLR2J3, POLR2L, PPDPF, PPIA, PPP1R18, PRDM1, PRELID1, PRF1, PRKCB, PRKCH, PSTPIP1, PTGDR, PTMA, PTP4A2, PTPN12, PTPN2, PYHIN1, RAB1B, RAB27A, RAB29, RAC2, RAD23A, RBM26, RBM3, RBM38, RGS3, RHOQ, RNF166, RPL10, RPL10A, RPL11, RPL13, RPL13A, RPL14, RPL15, RPL18, RPL18A, RPL19, RPL21, RPL22, RPL23, RPL23A, RPL24, RPL26, RPL27, RPL27A, RPL28, RPL29, RPL3, RPL30, RPL31, RPL32, RPL34, RPL35, RPL35A, RPL36A, RPL37, RPL37A, RPL38, RPL39, RPL4, RPL41, RPL5, RPL7, RPL7A, RPL7L1, RPLP2, RPS10, RPS11, RPS12, RPS14, RPS15, RPS15A, RPS16, RPS17, RPS18, RPS19, RPS2, RPS20, RPS21, RPS23, RPS24, RPS25, RPS26, RPS27, RPS27A, RPS28, RPS29, RPS3, RPS3A, RPS4X, RPS4Y1, RPS5, RPS6, RPS7, RPS9, RPSA, RUNX3, S100A10, S100PBP, SAMD3, SEC24C, SERBP1, SET, SFMBT2, SH2D1A, SH2D1B, SH2D2A, SHISA5, SIPA1, SLA2, SLAMF6, SLAMF7, SLC15A4, SLC25A42, SLC25A5, SLC35E3, SLC38A1, SLFN13, SLFN5, SNTB2, SNX18, SPRY2, SPTSSB, SRGN, SSBP4, SSH2, SSR4, STAG2, STK17A, STOM, SYK, TAPBP, TBC1D2B, TC2N, TIGIT, TMA7, TMIGD2, TMSB10, TMSB4X, TOMM7, TPI1, TPST2, TPT1, TRIM38, TRIM56, TRMT112, TSC22D4, TTC39B, TXK, TYROBP, UBA52, UBALD2, UBB, UBC, UPP1, UQCRH, VAMP2, WAS, WIPF1, WSB1, XCL1, XCL2, XPO6, YARS1, YPEL1, YPEL3, ZBTB7A, ZFHX3

Column: Table_2.xlsx-NK_c1-KEGG_CYTOKINE_CYTOKINE_RECEPTOR_INTERACTION
Caption: ILC1_c2 subset also specifically expressed genes encoding JUND and FOSB ( Figure 3B ; **Supplementary Table 2**)  Click here for additional data file
Genes (13): CCL3, CCL4, CCL4L2, CCL5, CCR1, CXCR3, FASLG, IFNG, IL12RB2, IL2RB, IL2RG, XCL1, XCL2

Column: Table_2.xlsx-NK_c1-CYTOKINE
Caption: ILC1_c2 subset also specifically expressed genes encoding JUND and FOSB ( Figure 3B ; **Supplementary Table 2**)  Click here for additional data file
Genes (6): CCL3, CCL4, CCL4L2, CCL5, XCL1, XCL2

Column: Table_2.xlsx-NK_c2-gene
Caption: ILC1_c2 subset also specifically expressed genes encoding JUND and FOSB ( Figure 3B ; **Supplementary Table 2**)  Click here for additional data file
Genes (323): ABI3, ACSL5, ADAM8, ADAMTS1, ADD3, ADGRG1, ADGRG5, ADRB2, AGTPBP1, AGTRAP, AHSA1, AK5, AKAP13, AKR1C3, AOAH, APBA2, APMAP, APOBEC3G, ARAP2, ARHGAP25, ARHGEF3, ARIH2, ARL4C, ARPC2, ARPC5L, ARRDC3, ATF7IP, ATP2B4, ATP6V1A, ATP6V1B2, AUTS2, B2M, B3GAT1, B4GALT4, BCL2L1, BIN1, BIN2, BNC2, BPGM, BRD8, BTN3A1, BTN3A2, C12orf75, C1orf21, CA5B, CALCOCO1, CAPN2, CAPZA1, CASP10, CASP8, CCDC88C, CCL3, CCL4, CCL4L2, CCL5, CCND3, CCSER2, CD160, CD226, CD244, CD247, CD300A, CD38, CD47, CD53, CDC42SE1, CEP250, CEP78, CHST2, CLIC3, CMKLR1, CNOT6L, COLQ, CREM, CST7, CTSC, CTSW, CX3CR1, CXCR2, CYB5B, CYBA, CYFIP2, CYRIA, CYRIB, CYTH1, CYTIP, DAB2, DDX5, DENND2D, DGKD, DHRS7, DIAPH1, DIP2A, DOK2, DSTN, DTHD1, EBP, EFHD2, EIF4G3, ENC1, F2R, FAM53B, FASLG, FCER1G, FCGR3A, FCMR, FCRL3, FCRL6, FGFBP2, FGL2, FGR, FLT3LG, FNDC3B, GBP2, GBP5, GFOD1, GIMAP4, GIMAP7, GK5, GNG2, GNLY, GNPTAB, GNS, GOLM1, GPATCH8, GPR65, GSAP, GTF3C1, GZMA, GZMB, GZMH, GZMM, HAVCR2, HDDC2, HIPK2, HLA-E, HOPX, HSH2D, HSP90AA1, HSPA8, IDH2, IFI16, IFNG, IGF2R, IGFBP7, IKZF3, IL18RAP, IL2RB, IQGAP1, IQGAP2, IRF8, ISG20, ITCH, ITGAL, ITGAM, ITGB2, ITPRIP, JAK1, KBTBD2, KDM5A, KIF13B, KIR2DL1, KIR2DL3, KIR2DL4, KIR3DL1, KIR3DL2, KLF3, KLHDC4, KLHL24, KLRD1, KLRF1, KRT72, LAX1, LBH, LGALS1, LITAF, LPCAT1, LYAR, LYN, LYST, MAPK1, MAPRE2, MBP, MCOLN2, METRNL, MLC1, MRPL10, MSL2, MSN, MTSS1, MYBL1, MYL12A, MYO1F, MYO1G, MYOM2, NEDD9, NFATC2, NFE2L2, NFIL3, NKG7, NPC1, NPRL2, OSBPL5, OSTF1, PALLD, PARP15, PARP8, PATL2, PCNT, PDGFD, PHLDB2, PIK3R5, PIP4K2A, PITPNC1, PLAC8, PLCXD2, PLEK, PLEKHA1, PLEKHG3, PPM1L, PPP2R2B, PPP2R5C, PPP3CC, PRDM1, PRF1, PRKCB, PRKCH, PRKCQ, PRR5L, PRSS23, PSAP, PSMB8, PSMB9, PSME4, PTPN12, PTPN4, PTPRA, PTPRC, PTPRE, PXN, PYHIN1, RAB29, RABGAP1L, RAP1GAP2, RAP2B, RASA3, RASGEF1B, RASSF1, RASSF4, RGS2, RNF166, RPA2, RPS6KA1, RUNX3, S1PR5, SAMD3, SAMD9, SAMHD1, SAR1A, SASH3, SCP2, SDCBP, SELPLG, SERPINB9, SETD3, SFT2D2, SH2D1A, SH2D1B, SH2D2A, SHISA5, SIDT1, SIRT2, SKAP1, SLA, SLA2, SLAMF7, SLC15A4, SLC20A1, SLC25A20, SLC44A2, SMAD7, SORL1, SPON2, SRPK2, SSH2, STARD3NL, STIP1, STK10, STK38, STOM, SYNE1, SYNE2, SYT11, SYTL2, SYTL3, TAOK3, TBX21, TES, TFDP2, TGFBR1, TGFBR3, THEMIS2, TMBIM1, TMEM71, TNFRSF1B, TPST2, TRAPPC10, TRIM22, TSPAN14, TTC38, UAP1, UBE2F, UPP1, USP24, USP28, UTRN, VAV3, VCL, YARS1, YES1, ZAP70, ZEB2, ZNF600

Column: Table_2.xlsx-NK_c2-KEGG_CYTOKINE_CYTOKINE_RECEPTOR_INTERACTION
Caption: ILC1_c2 subset also specifically expressed genes encoding JUND and FOSB ( Figure 3B ; **Supplementary Table 2**)  Click here for additional data file
Genes (12): CCL3, CCL4, CCL4L2, CCL5, CX3CR1, CXCR2, FASLG, IFNG, IL18RAP, IL2RB, TGFBR1, TNFRSF1B

Column: Table_2.xlsx-NK_c2-CYTOKINE
Caption: ILC1_c2 subset also specifically expressed genes encoding JUND and FOSB ( Figure 3B ; **Supplementary Table 2**)  Click here for additional data file
Genes (6): CCL3, CCL4, CCL4L2, CCL5, FASLG, IFNG

Column: Table_2.xlsx-NK_like-gene
Caption: ILC1_c2 subset also specifically expressed genes encoding JUND and FOSB ( Figure 3B ; **Supplementary Table 2**)  Click here for additional data file
Genes (169): ADAMTS6, ADGRE5, AFF4, AKAP13, AKAP5, ANKHD1, ANKS1B, AOAH, ARAP2, ARID4B, ARID5B, ASPM, ATP1B3, ATP8A1, ATXN1, ATXN7, BAG3, BCL11B, BTG1, CBLB, CCDC144A, CCDC6, CCL5, CCNH, CCSER2, CD6, CD8A, CDK17, CENPF, CHD1, CHORDC1, CNOT6L, CTDP1, DDIT4, DDX24, DDX3Y, DGKH, DTHD1, DUSP2, DUSP4, E2F7, EIF1AX, ELL2, EML4, ENC1, ERO1B, ETV1, EZR, FAM133B, FAM184A, FAS, FKBP4, FUS, GABARAPL1, GFOD1, GGA2, GLUD1, GMDS, GPBP1, GPHN, GPR137B, GPRIN3, H3-3B, HIBCH, HNRNPA2B1, HNRNPL, HNRNPLL, HSP90AA1, HSP90AB1, HSPA1A, HSPA1B, HSPA5, HSPA6, HSPD1, HSPE1, HSPH1, IDI1, IFNG, IFRD1, IKZF3, IL21R, IL6ST, ITGAV, JUN, KDM6A, KIF13B, KLRC4, KTN1, LAG3, LDLR, LITAF, LMNB1, LYST, MBNL1, MCL1, MCOLN2, MT-CO1, MT-CO2, MT-ND4L, MYO1E, NEBL, NFATC2, NOCT, NPIPB5, NR3C1, NSD3, NSF, NUCLEOLIN, NUFIP2, OASL, OTULIN, PBX4, PDE4B, PDGFD, PELI1, PIK3R1, PIK3R3, PLCXD2, PRDM1, PRKCH, PRRG4, PTPRC, RALGAPA1, RANBP2, RASAL3, RBM34, RBM39, RBM8A, RGCC, RLF, RNF19A, SESN3, SFMBT2, SGPP2, SIRAL2, SLA2, SLC16A1, SLC2A3, SLC38A2, SLC5A3, SLC7A5, SMAD7, SMCHD1, SMG1, SRRT, SRSF7, STAT3, STK17A, STK4, SYNE2, SYTL3, TAP2, TAX1BP1, TBX21, TCERG1, TGFBR2, TIGIT, TMOD3, TNFRSF1B, TNFRSF9, TSPYL2, UBC, WARS2, YWHAE, ZEB2, ZFP36, ZFP36L2, ZNF331, ZNF394

Column: Table_2.xlsx-NK_like-KEGG_CYTOKINE_CYTOKINE_RECEPTOR_INTERACTION
Caption: ILC1_c2 subset also specifically expressed genes encoding JUND and FOSB ( Figure 3B ; **Supplementary Table 2**)  Click here for additional data file
Genes (8): CCL5, FAS, IFNG, IL21R, IL6ST, TGFBR2, TNFRSF1B, TNFRSF9
